Paper: PMC8169208
Gene lists read by software from the paper's tables and supplementary files (Rummagene). Names were converted to human gene symbols, whatever the organism studied; row order is not kept.

Column: rsob.200322.nxml-Table_2-gene_name
Caption: https://www.genecards.org/ and identified a total of 29 proteins highly expressed in brain and testis (**table 2**)  List of proteins highly expressed only in brain and testis, along with their UnitProt ID, gene name and the main biological process(es) associated (according to UnitProt). The biological processes associated with brain or testis function/development are bolded. CNS, central nervous systemABCG4C1ORF90C1ORF61C9ORF129CHRM5ELAV2FAM135BGUCA1AHIPK4IGLON5MDGA2NANOS3NCANNRIP3PCYT1BPDYNPNMA5PPM1ERFX4SERP2SH2D5SH3GL3SH3TC2SLC25A41SLC30A3SOX1TBR1ZIC2ZIC5
Genes (25): ABCG4, FAM135B, ZIC2, NRIP3, RFX4, SOX1, IGLON5, PNMA5, NANOS3, SLC25A41, PCYT1B, SERP2, TBR1, ZIC5, CHRM5, SH2D5, PPM1E, SLC30A3, PDYN, SH3GL3, NCAN, MDGA2, SH3TC2, HIPK4, GUCA1A
